Paper: PMC6006352
Source: Rummagene, which extracts columns of genes from supplementary tables. Genes are given as human symbols even where the study used another organism, and not in the table's order.

Column: 41598_2018_27527_MOESM4_ESM.xlsx-All_targets-Unnamed_7
Caption: TarBase. This pairing analysis found 72 miRNAs pair with 401 gene targets (Supplementary Table **6**)  Sup. Table 6
Genes (373): ADAMTSL3, ADCY5, ADGRE1, ADGRG5, ADISSP, ADORA2A, ADRA2B, AGO4, AJAP1, ALAS2, ANGEL1, ANKRD6, ANKRD63, ANO2, ANXA7, AP1S2, APBB1IP, ARHGAP29, ARL11, ASB11, ASIC4, ASPG, ATP6V1C2, AUTS2, B2M, B3GNT2, BCL11B, BDKRB2, BEAN1, BMF, BOC, BTK, C1QB, C1QC, C2CD2L, C3AR1, CACNA1H, CACNG4, CADM3, CALB1, CAMK1G, CAMK2B, CAPG, CAPN1, CAPN3, CBX8, CCDC42, CCDC88B, CCL3L3, CCL4, CD14, CD180, CD300LF, CD37, CD4, CD48, CD84, CDC42EP3, CDCA2, CDIN1, CEBPA, CFTR, CH25H, CHN2, CHRDL2, CHRNE, CHST15, CIART, CLCNKB, CLEC12A, CLEC5A, CLEC7A, CLIP4, CLSPN, CLSTN2, CNR2, CNST, CNTN5, COL16A1, COL6A1, CRACDL, CRYBG3, CSF1, CSF1R, CSF2RB, CSF3R, CTSD, CTSS, CYBB, CYP27B1, CYTH4, DACH1, DEK, DHRS13, DLK1, DLL1, DLX5, DLX6, DOC2A, DOCK2, DPF1, DRD1, DRD2, DUSP16, DYNC2I1, EEIG2, EFR3A, EPDR1, ESYT2, ESYT3, FAM107A, FAM110B, FCGR2A, FCGR2B, FGF14, FGF23, FGF5, FGFRL1, FGR, FKBP5, FLNC, FNDC9, FOXO1, FST, FYB1, GABRD, GALNT13, GASK1B, GDNF, GFAP, GIMAP8, GLIPR1, GNB5, GPAT2, GPR183, GPR37L1, GPR52, GPR6, GPR88, GPX3, GPX6, GREM1, GRM4, GUCY2D, GUSB, HAVCR2, HCLS1, HES7, HEXB, HK2, HLA-DOA, HLA-DOB, HS6ST2, HTR4, IDO1, IGFBP4, IL20RA, IL20RB, IL36R, IL4R, IL6R, INPP5D, INPP5F, IP6K3, IPPK, IRF5, IRF8, ISL1, ISLR2, ITGA9, ITGB3, ITGB5, ITGBL1, KCNA4, KCNA5, KCNAB1, KCNH4, KCNJ2, KCNQ4, KCTD8, KIF27, KIRREL3, KLHL13, KLHL6, LAIR1, LAMB3, LAPTM5, LAT2, LCP1, LCP2, LGALS9B, LGI4, LILRB3, LILRB4, LMO2, LPCAT2, LRATD1, LRATD2, LRRC1, LRRC10B, LRRTM4, LRTM2, LSP1, LXN, LY6E, LY86, LY9, LYZ, MAN1A1, MAPK4, MAPT, MARCHF4, MCM6, MEGF11, MEIS2, MPEG1, MSN, MXD3, MYO1F, MYO1G, MYO7B, MYOC, NAIP, NCF1, NCF2, NCKAP1L, NECAB2, NETO2, NEUROD2, NFIB, NPBWR1, NRSN2, NTS, NTSR2, NUMBL, ORAI3, OSMR, OTX1, P2RX7, P2RY1, P2RY6, PADI2, PBX3, PCP4, PDCD1, PDE10A, PDE1A, PDE1B, PDE7B, PENK, PER2, PER3, PIF1, PIK3CG, PIK3R1, PIPOX, PLA2G2F, PLAU, PLD4, PLEK, PMP22, PNPLA7, PPP1R1B, PPP1R2, PPP4R4, PPTC7, PRKCH, PRNP, PROS1, PTGER4, PTH1R, PTPN5, PTPN6, PTPN7, PTPRC, PTPRN2, RAB3IL1, RAC2, RARB, RASAL3, RASD2, RFX3, RGS14, RGS2, RHBDL3, RHOBTB2, RIC8B, RND3, RXFP1, RXRG, SCG2, SCN4B, SCRG1, SCUBE3, SEC14L1, SERPINF2, SERTAD4, SEZ6, SH2D3C, SH3RF2, SHB, SHISA2, SHISA9, SIGLEC8, SIX3, SKAP2, SLAMF8, SLAMF9, SLC11A1, SLC14A1, SLC1A2, SLC1A4, SLC22A3, SLC29A3, SLC2A6, SLC32A1, SLC35D3, SLC4A11, SNX25, SOWAHA, SP9, SPATA13, SPINT1, SPOCK3, SSTR5, STAC, STC1, STK26, STK32A, STRIP2, STYK1, SYNC, SYNDIG1L, SYT6, TAC1, TBC1D10C, TBC1D8, TBR1, TBXAS1, TCF15, TCFL5, TDRP, TENT5C, TFCP2L1, TFR2, TGFA, TGFBR1, TGFBR2, TIFAB, TLE1, TLR1, TLR9, TMEM158, TMEM176A, TMEM178A, TMEM45A, TMEM91, TMPRSS9, TNFRSF1B, TRAIP, TREM2, TREML2, TRPC6, TRPC7, TRPV2, UNC13C, UNC93B1, UPB1, WFS1, WNT7B, YPEL2, YWHAG, ZCCHC9

Column: 41598_2018_27527_MOESM4_ESM.xlsx-exp-valid_targets-Unnamed_7
Caption: TarBase. This pairing analysis found 72 miRNAs pair with 401 gene targets (Supplementary Table **6**)  Sup. Table 6
Genes (16): AGO4, BMF, CAPG, CD14, CSF1R, DLX5, FOXO1, GALNT13, IL6R, ITGB3, PLAU, SKAP2, SLC1A4, TGFBR1, TGFBR2, TNFRSF1B
